Gene lists read by software from the paper's tables and supplementary files (Rummagene). Names were converted to human gene symbols, whatever the organism studied; row order is not kept.

Genes (926): A1BG, A1CF, A2M, AADAC, ABAT, ABCA1, ABHD17A, ACAA2, ACADSB, ACAT1, ACSL1, ACSM2A, ACSM5, ACTN1, ACTR2, ACTR3, ADAMTS4, ADGRE5, ADGRF5, ADH1A, ADH1B, ADH4, ADH6, ADI1, ADM, AFDN, AFM, AGT, AGXT, AHSG, AKAP12, AKNA, AKR1C1, AKR1C2, AKR1C4, AKR1D1, ALAS1, ALB, ALCAM, ALDH1A1, ALDH1L1, ALDH2, ALDH6A1, ALDH7A1, ALDOB, ALOX5AP, AMBP, AMOTL2, ANG, ANGPTL3, ANKRD12, ANKRD44, ANXA1, ANXA2, ANXA4, ANXA5, AOAH, AOX1, APCS, APLP2, APMAP, APOA1, APOA2, APOA5, APOB, APOBEC3G, APOC1, APOC3, APOC4, APOE, APOF, APOH, APOL1, APOL6, APOLD1, APOM, APP, AQP1, AQP9, AR, AREG, ARF6, ARG1, ARHGAP4, ARHGAP9, ARHGDIB, ARHGEF3, ARID4B, ARL6IP5, ARPC2, ARPC5L, ASGR1, ASGR2, ASS1, ATF3, ATF5, ATF7IP, ATM, ATP1B1, ATP5MC3, ATP5PF, ATRX, AZGP1, B2M, BAAT, BAG3, BCHE, BCL11B, BEX3, BHLHE40, BHMT, BHMT2, BIN2, BIRC3, BKGD, BNIP3, BPTF, BRD10, BRI3, BTG1, BTG2, BTN3A1, BTNL9, C1QA, C1QB, C1QC, C1R, C1S, C2, C3, C4BPA, C4BPB, C5, C5AR1, C6, C8A, C8B, C9, CA2, CACYBP, CALD1, CALM1, CANX, CAP1, CAT, CAVIN1, CAVIN2, CBLB, CBR1, CCDC69, CCDC88C, CCL3L3, CCL5, CCN1, CCND3, CCNH, CCR5, CCSER2, CD14, CD160, CD163, CD2, CD24, CD244, CD247, CD36, CD37, CD3D, CD3E, CD4, CD48, CD53, CD59, CD69, CD7, CD8A, CD8B, CD96, CDC42SE1, CDC42SE2, CDKN1A, CDKN2C, CDO1, CEBPB, CEBPD, CELF2, CES1, CES2, CFB, CFH, CFHR1, CFHR3, CFI, CFL1, CFL2, CFLAR, CHCHD10, CHORDC1, CITED4, CKLF, CLDN1, CLDND1, CLEC2B, CLEC4G, CLEC4M, CLIC1, CLK1, CLU, CMC1, CNOT6L, COL18A1, COL4A1, COL4A2, CORO1A, COXFA4, CP, CPB2, CPM, CPN2, CPS1, CREBRF, CRHBP, CRP, CRTAM, CST3, CST7, CTNND1, CTSB, CTSD, CTSL, CTSW, CXADR, CXCL1, CXCL16, CXCR4, CXCR6, CYB5A, CYCS, CYFIP2, CYP1A2, CYP27A1, CYP2A13, CYP2B6, CYP2C8, CYP2C9, CYP2E1, CYP3A4, CYP3A5, CYP4A11, CYP4F3, CYP8B1, CYRIB, CYTIP, DAB2, DCXR, DDX5, DDX6, DEF6, DEFB1, DENND1C, DENND2D, DHCR24, DHTKD1, DLC1, DNAJA1, DNAJA4, DNAJB1, DNAJB6, DNASE1L3, DNMT1, DOCK8, DOK2, DPYS, DSP, DST, DUSP2, DUSP6, ECHDC2, ECHS1, EEF1A1, EEF1B2, EEF1D, EHHADH, EIF1AX, EIF4A2, EIF4B, ELF1, ELL2, EMB, EML4, EMP1, EMP2, ENG, EOMES, EPAS1, EPHX1, ERAP2, ERRFI1, ETFB, ETS1, ETS2, EVI2A, EVI2B, EVL, F12, F2, F5, F8, F9, FABP1, FAM107A, FASLG, FAU, FBL, FBP1, FCER1G, FCGRT, FCMR, FCN2, FCN3, FCRL6, FGA, FGB, FGFR1, FGG, FGL1, FGL2, FGR, FKBP11, FKBP1A, FLT1, FMO3, FMO5, FN1, FNBP1, FNIP2, FOSB, FOXO3, FTCD, FTH1, FTL, FYB1, FYN, G6PC1, GADD45G, GATM, GC, GCSAM, GFOD1, GIMAP4, GIMAP6, GIMAP7, GLCCI1, GLUD1, GLUL, GLYAT, GLYATL1, GMFG, GNG2, GNLY, GNPTAB, GOLGA4, GOT1, GPATCH8, GPR171, GPT2, GPX1, GRHPR, GRN, GSN, GSTA1, GSTA2, GSTO1, GZMA, GZMB, GZMH, GZMK, GZMM, H3-3B, HAAO, HABP2, HADHB, HAMP, HAO1, HAO2, HBA2, HBB, HCST, HDLBP, HELB, HELZ, HES1, HGD, HLA-A, HLA-B, HLA-C, HLA-DPA1, HLA-DPB1, HLA-DQB1, HLA-DRA, HLA-DRB1, HLA-DRB5, HLA-E, HLA-F, HMGCS2, HNMT, HNRNPA2B1, HNRNPH1, HOPX, HP, HPD, HPN, HPR, HPX, HRG, HSD11B1, HSD17B13, HSD17B6, HSH2D, HSP90AA1, HSP90AB1, HSP90B1, HSPA1A, HSPA1B, HSPA6, HSPA8, HSPB1, HSPD1, HSPE1, HSPH1, HYAL2, ID1, ID2, IDH1, IDI1, IDS, IER2, IER5, IFI16, IFI27, IFITM1, IFITM2, IFITM3, IFNG, IGF2, IGFBP1, IGFBP2, IGFBP4, IGFBP7, IKZF1, IKZF3, IL1R1, IL1RAP, IL2RB, IL2RG, IL32, IL6ST, IL7R, INPP5D, INSIG1, INSR, IPCEF1, IQGAP1, IRF1, IRS2, ISG20, ITGAL, ITGB1, ITGB2, ITIH1, ITIH2, ITIH3, ITK, ITM2B, ITPRIP, ITSN1, JCHAIN, JUN, JUNB, JUND, KCTD12, KDM5A, KDR, KIF21B, KLF15, KLF4, KLF9, KLRB1, KLRD1, KLRF1, KLRK1, KMT2A, KMT2E, KNG1, KRT18, KRT7, KRT8, LAMP2, LAPTM4A, LAPTM5, LAX1, LBH, LCK, LCP1, LCP2, LDB2, LEAP2, LECT2, LGMN, LIFR, LITAF, LMNA, LNPEP, LPCAT1, LPIN1, LRG1, LTB, LYST, LYVE1, MAF, MAFB, MAN1A2, MAOB, MAPK1, MARCKS, MARCKSL1, MAT1A, MATR3, MBNL1, MBP, MCAM, MCTP2, MGST1, MLLT6, MLXIPL, MPC1, MPHOSPH8, MPST, MRC1, MS4A6A, MS4A7, MSMO1, MSN, MST1, MT1E, MT1F, MT1G, MT1M, MT1X, MT2A, MTHFD1, MTUS1, MUC6, MYADM, MYBL1, MYCBP2, MYH9, MYLIP, MYO1B, MYO1F, NACA, NADK2, NAMPT, NCAM1, NCKAP1L, NCOR2, NCR1, NFIA, NFIB, NFIC, NHERF1, NID1, NIN, NIPBL, NKG7, NLRC3, NNMT, NOP53, NOTCH4, NR2F1, NR2F2, NR4A2, NUCKS1, OFD1, OGA, OGT, OIT3, ORM1, ORM2, PABPC1, PABPC3, PAH, PALM2AKAP2, PARP8, PBLD, PCBD1, PCK1, PDCD4, PDE2A, PDE7A, PDK4, PDLIM1, PDLIM5, PEBP1, PFN1, PGRMC1, PHIP, PHLDA1, PHYH, PIK3CD, PIK3IP1, PIK3R1, PIP4K2A, PIPOX, PITPNC1, PLA2G2A, PLAAT4, PLEK, PLG, PLIN2, PLIN5, PLPP3, PON1, PON3, PPFIBP1, PPP1R12A, PPP1R16B, PPP1R18, PPP1R2, PPP2R5C, PRCP, PRDM1, PRDX3, PRDX6, PRF1, PRG4, PRKACB, PRKCB, PRKCH, PROC, PROX1, PRPF38B, PRRC2B, PRSS23, PSAP, PSAT1, PSD4, PSMB9, PTGER4, PTGES3, PTGR1, PTK2B, PTMS, PTP4A1, PTP4A2, PTPN22, PTPN4, PTPRB, PTPRC, PTPRCAP, PXDC1, PXDN, PYHIN1, RAB13, RAB27A, RAB8B, RABGAP1L, RAC1, RAC2, RACK1, RAP1A, RAPGEF1, RARRES2, RASA2, RASSF5, RBBP6, RBP4, RCL1, RDX, RESF1, RETREG1, RGN, RGS1, RGS2, RHOB, RHOH, RIDA, RIPOR2, RNASE1, RND3, RNF213, RPL10, RPL10A, RPL10L, RPL11, RPL13, RPL13A, RPL17, RPL18, RPL18A, RPL19, RPL21, RPL23A, RPL26, RPL27, RPL27A, RPL28, RPL29, RPL30, RPL31, RPL32, RPL34, RPL35, RPL35A, RPL36, RPL37, RPL37A, RPL39, RPL41, RPL7A, RPLP1, RPLP2, RPS10, RPS11, RPS12, RPS14, RPS15, RPS15A, RPS16, RPS17, RPS18, RPS19, RPS2, RPS20, RPS25, RPS27, RPS27A, RPS28, RPS29, RPS3, RPS3A, RPS6, RPS6KA3, RPS7, RPS9, RPSA, RRBP1, RTN4, RUNX3, S100A16, SAA1, SAA2, SAMD3, SAMD9, SARAF, SASH1, SASH3, SAT1, SCARB2, SCML4, SCP2, SDC2, SDC4, SDS, SEC14L1, SEC62, SELENBP1, SEMA4D, SEPTIN6, SEPTIN7, SEPTIN9, SERPINA1, SERPINA3, SERPINA5, SERPINA6, SERPINC1, SERPIND1, SERPINE1, SERPINF1, SERPINF2, SERPING1, SERPINH1, SFMBT2, SGK1, SH2D1A, SH2D1B, SH2D2A, SH3BGRL3, SH3KBP1, SHANK3, SHMT1, SLA, SLAMF6, SLAMF7, SLC10A1, SLC22A1, SLC2A2, SLC38A1, SLC38A2, SLC38A4, SLC39A14, SLC40A1, SLC5A3, SLC60A2, SLFN5, SMAP2, SMCHD1, SMIM14, SNX9, SOCS3, SOD1, SOD2, SORBS2, SORD, SPARC, SPATS2L, SPN, SPOCK2, SPON2, SPP2, SPTBN1, SRGN, SRSF7, SSR4, ST3GAL1, ST6GAL1, STAB1, STAB2, STAT4, STC1, STK10, STK17A, STK17B, STK4, STOM, SUGP2, SULT2A1, SYK, SYNE2, SYNRG, SYTL2, SYTL3, TACC1, TAF7, TAGAP, TAP1, TAPBP, TAT, TBC1D10C, TCF4, TCIM, TCP1, TDO2, TF, TFPI, TGFBI, THBS1, TIGIT, TIMP1, TIMP3, TLCD4, TM4SF1, TM4SF4, TMBIM6, TMC8, TMEM176A, TMEM176B, TMIGD2, TMSB4X, TMT1A, TNF, TNFAIP8, TNFSF14, TNRC6B, TOP1, TOX, TRIB1, TRIM22, TRIM33, TRIM38, TSC22D3, TSPYL2, TST, TTN, TTR, TUBA4A, TXK, TXN, TXNIP, TYROBP, UBA52, UBB, UBC, UGCG, UGT2B10, UGT2B15, UGT2B4, UGT2B7, UPB1, UQCRQ, UTRN, VAV1, VEGFA, VPS13C, VSTM4, VTN, WAS, WIPF1, WNK1, WWTR1, XCL1, XCL2, XIAP, YWHAE, YWHAZ, ZBTB38, ZC3H13, ZC3HAV1, ZFAND5, ZFHX3, ZFP36L2, ZKSCAN1, ZNF430, ZNF556, ZNF609, ZNF90
Column: EMS83302-supplement-Suppl_Data_Table_1.xls-Cluster_12-GeneSymbol
Caption: (MaVECs), hepatic stellate cells and myofibroblasts, Kupffer cells, and immune cells (Fig. 1b-d and **Supplementary Data Table 1**)

Genes (1954): A1BG, A1CF, A2M, AADAC, ABAT, ABCA1, ABCA9, ABCC3, ABCG1, ABHD15, ABHD17A, ABHD2, ABL2, ACAA2, ACACB, ACADM, ACADSB, ACAP2, ACAT1, ACER3, ACIN1, ACKR5, ACOT9, ACP5, ACSL1, ACSM2A, ACSM5, ACTG1, ACTN1, ACTN4, ADAM15, ADAMTS1, ADAMTS4, ADCY4, ADD1, ADD3, ADGRE5, ADGRF5, ADGRL2, ADGRL4, ADH1A, ADH1B, ADH4, ADH6, ADI1, ADM, AFAP1L1, AFDN, AFF1, AFF4, AFM, AGFG2, AGO3, AGT, AGXT, AHNAK, AHSG, AIDA, AIF1, AKAP12, AKAP19, AKNA, AKR1C1, AKR1C2, AKR1C4, AKR1D1, AKT3, ALAD, ALAS1, ALB, ALCAM, ALDH1A1, ALDH1L1, ALDH2, ALDH3A2, ALDH8A1, ALDOB, ALOX5AP, ALPL, AMBP, ANG, ANGPT2, ANGPTL3, ANKIB1, ANKRD11, ANKRD26, ANKRD44, ANKS1A, ANO6, ANP32B, ANPEP, ANXA1, ANXA2, ANXA4, ANXA5, AOC3, AOX1, AP1B1, AP1S2, AP2A2, AP2M1, AP2S1, AP3S2, APBB1IP, APBB2, APCS, APLNR, APMAP, APOA1, APOA2, APOA5, APOB, APOBEC3A, APOC1, APOC3, APOC4, APOE, APOF, APOH, APOL1, APOLD1, APOM, APP, AQP9, AR, ARAP2, ARAP3, AREG, ARF1, ARF6, ARG1, ARGLU1, ARHGAP23, ARHGAP26, ARHGAP29, ARHGAP30, ARHGAP31, ARHGAP4, ARHGAP9, ARHGEF12, ARHGEF15, ARHGEF26, ARHGEF7, ARID1B, ARL10, ARL2, ARL4A, ARL4C, ARL4D, ARMC9, ARSG, ART4, ASAH1, ASAP1, ASGR1, ASGR2, ASS1, ATF5, ATF6, ATG14, ATN1, ATP13A3, ATP1A1, ATP1B1, ATP2B4, ATP5F1A, ATP5F1E, ATP5MC3, ATP5MF, ATP5MG, ATP5MK, ATP5PF, ATRNL1, ATRX, ATXN2, ATXN3, AVPI1, AZGP1, B4GALT1, BAAT, BAG6, BAIAP2, BAZ2A, BAZ2B, BCAP29, BCAP31, BCHE, BCL11B, BCL2, BCL6B, BEX3, BHLHE40, BHMT, BHMT2, BICC1, BIN2, BIRC3, BKGD, BLCAP, BLTP1, BMP2, BMP6, BMPER, BMPR2, BNIP3, BNIP3L, BRD10, BRI3, BSDC1, BST2, BTF3, BTG1, BTG2, BTNL9, C11orf96, C15orf40, C17orf75, C1QA, C1QB, C1QC, C1QTNF1, C1R, C1S, C1orf162, C2, C2CD2, C2CD4B, C2orf68, C3, C4BPA, C4BPB, C5, C5AR1, C5AR2, C6, C7, C8A, C8B, C9, CA2, CABLES1, CALCOCO2, CALCRL, CALD1, CALM1, CALM2, CALR, CALU, CAMK1D, CAMK2N1, CAMSAP2, CANX, CAPNS1, CAPZA2, CARD8, CASKIN2, CAT, CAV1, CAV2, CAVIN1, CAVIN2, CBR1, CCBE1, CCDC142, CCDC30, CCDC50, CCDC68, CCDC85B, CCL14, CCL3L3, CCL4, CCL4L2, CCL5, CCM2L, CCN1, CCNL2, CD14, CD151, CD160, CD163, CD2, CD24, CD247, CD34, CD36, CD37, CD3D, CD3E, CD3G, CD4, CD40, CD44, CD48, CD52, CD53, CD59, CD6, CD63, CD69, CD7, CD81, CD82, CD84, CD8A, CD9, CD93, CDC27, CDC37, CDC42BPA, CDC42BPB, CDC42EP2, CDC42EP3, CDC42EP4, CDH1, CDH5, CDKL5, CDKN1A, CDO1, CDR2L, CEACAM1, CEBPB, CELF2, CEMIP2, CEP170, CEP350, CERT1, CES1, CES2, CETP, CFB, CFH, CFHR1, CFHR3, CFI, CFLAR, CFP, CHCHD10, CHCHD5, CHD7, CHD9, CHMP3, CHP1, CHST12, CHST15, CHST4, CHSY1, CIAO2A, CITED2, CITED4, CLASP1, CLDN1, CLDN5, CLEC14A, CLEC1A, CLEC1B, CLEC2D, CLEC3B, CLEC4G, CLEC4M, CLIC2, CLIC4, CLMN, CLTA, CLTC, CLU, CMC1, CMC2, CMIP, CMPK1, CMTM8, CNBP, CNKSR3, CNN3, CNST, CNTNAP3B, COA7, COBLL1, COL4A1, COL4A2, COL6A2, COL8A1, COLEC12, COMMD2, COPA, CORO1A, COTL1, COX4I1, COX6B1, COX6C, COX7B, COX7C, COX8A, COXFA4, CP, CPB2, CPM, CPN2, CPNE2, CPNE8, CPS1, CRACDL, CRACR2B, CRBN, CREBRF, CRHBP, CRIM1, CRIP2, CRK, CRP, CRTAP, CRYZ, CSAD, CSF1, CSF1R, CSNK1A1, CSNK1E, CSRNP1, CST3, CST7, CSTB, CTBP2, CTNNA1, CTNND1, CTSC, CTSD, CTSH, CTSL, CTSS, CTSW, CTTN, CTTNBP2, CTTNBP2NL, CUL4B, CWC25, CXCL1, CXCL16, CXCL6, CXCL8, CXCR4, CXCR6, CYB561, CYB561A3, CYB5A, CYB5R3, CYBB, CYCS, CYFIP1, CYFIP2, CYP1A2, CYP20A1, CYP2A13, CYP2B6, CYP2C19, CYP2C8, CYP2C9, CYP2D6, CYP2E1, CYP3A4, CYP3A5, CYP3A7-CYP3A51P, CYP4A11, CYP4F3, CYP8B1, CYRIB, CYTIP, CYYR1, DAAM1, DAB2, DAPK1, DBI, DCHS1, DCPS, DCXR, DDIT4, DDR2, DDX10, DDX17, DECR1, DEFB1, DEGS1, DENND2D, DENND4C, DEPP1, DGKA, DGKE, DGKG, DGKH, DGKZ, DHRS1, DHRS7, DHTKD1, DIAPH1, DIP2A, DLC1, DLL1, DMWD, DNAAF9, DNASE1L3, DOCK10, DOCK4, DOCK6, DOCK8, DOCK9, DPP9, DPY19L4, DPYS, DPYSL2, DSG2, DSP, DSTYK, DUSP1, DUSP2, DUSP5, DUSP6, DYNC1H1, DYNC1I2, DYNLL1, DYSF, ECE1, ECH1, ECHDC2, ECHS1, ECM1, ECSCR, EDN1, EDNRB, EEF1A1, EEF1B2, EEF1D, EFHD2, EFNB1, EFNB2, EGFL7, EGLN2, EGR1, EHBP1, EHD3, EHHADH, EID1, EIF1, EIF2AK2, EIF2S2, EIF3A, EIF3H, EIF4B, EIF4G3, ELF3, ELK3, ELL2, EMB, EMC10, EMCN, EMILIN1, EML1, EML3, EML4, ENC1, ENG, EOMES, EPAS1, EPB41L2, EPHB4, EPHX1, EPN1, EPOR, ERBB3, ERG, ERN1, ERRFI1, ESAM, ESYT2, ETFA, ETFB, ETS1, ETS2, ETV6, EVA1B, EVI2A, EVI2B, EVL, EWSR1, EXOC3L2, EXOC5, F12, F2, F2R, F2RL3, F5, F8, F9, FABP1, FAM107A, FAM167B, FAM222B, FAM43A, FAT4, FAU, FAXC, FBLIM1, FBP1, FBXO22, FBXO48, FCER1G, FCGR2A, FCGR2B, FCGR3A, FCGRT, FCHO2, FCHSD2, FCN2, FCN3, FEM1A, FERMT2, FEZ1, FEZ2, FGA, FGB, FGD5, FGF23, FGFR1, FGFR2, FGG, FGL1, FGL2, FGR, FHL1, FHOD1, FILIP1, FKBP1A, FKBP9, FLNA, FLNB, FLOT1, FLT1, FLT4, FMNL2, FMO3, FMO5, FN1, FNBP1, FNDC3B, FNIP2, FOSL2, FOXC1, FOXO3, FOXP1, FRMD4A, FRMD4B, FRMD8, FSCN1, FSTL1, FTCD, FTH1, FTL, FUS, FXYD5, FXYD6, FYB1, FZD4, G6PC1, GABBR1, GABPB2, GADD45A, GADD45B, GADD45G, GALNT15, GAMT, GANAB, GARRE1, GAS2L1, GAS6, GASK1B, GATA4, GATA6, GATAD1, GATD1, GATM, GBP2, GBP4, GBP5, GC, GDPD5, GEMIN6, GFOD2, GGH, GGPS1, GIMAP1, GIMAP4, GIMAP7, GIMAP8, GINM1, GIPC3, GJA4, GJB1, GLIPR1, GLO1, GLRX, GLUD1, GLUL, GLYAT, GLYATL1, GMEB1, GMFG, GNA11, GNA14, GNAI2, GNAI3, GNAQ, GNAS, GNB2, GNB4, GNG11, GNG12, GNL1, GNL3L, GNLY, GNS, GOLGA2, GOLGA8B, GOLGB1, GON4L, GOSR1, GOT1, GPM6A, GPR171, GPR183, GPR4, GPR65, GPRIN3, GPT2, GPX1, GPX3, GRB10, GRHPR, GRK3, GRN, GRPEL2, GSTA1, GSTA2, GSTM3, GSTO1, GTF2H2C, GTF2I, GTF3A, GTPBP4, GYPC, GYS2, GZMA, GZMB, GZMH, GZMK, H4C3, HAAO, HABP2, HADHB, HAL, HAMP, HAO1, HAO2, HBA2, HBB, HCLS1, HCST, HDAC7, HDGF, HEBP1, HECW2, HEG1, HELZ2, HERC1, HERPUD1, HES1, HEXB, HGD, HIC1, HID1, HIF1A, HINT1, HIP1, HIPK2, HLA-DPA1, HLA-DPB1, HLA-DQB1, HLA-DRA, HLA-DRB5, HLA-E, HLF, HMBOX1, HMGCS2, HMGN2, HNMT, HNRNPA1, HNRNPA1L2, HOOK3, HP, HPCAL1, HPD, HPGD, HPN, HPR, HPX, HRG, HSD11B1, HSD17B11, HSD17B13, HSD17B6, HSP90AA1, HSP90B1, HSPA1A, HSPA4L, HSPA6, HSPA8, HSPB1, HSPD1, HSPE1, HYAL1, HYAL2, IBA57, ICA1L, ID1, ID2, ID3, IDH1, IER2, IFI27, IFI44, IFI44L, IFI6, IFIT3, IFITM1, IFITM10, IFITM2, IFITM3, IFNG, IGF1R, IGF2, IGF2BP2, IGFBP1, IGFBP2, IGFBP4, IGFBP7, IKBIP, IKZF1, IKZF2, IKZF3, IL13RA2, IL1B, IL1R1, IL1RAP, IL1RN, IL2RB, IL2RG, IL32, IL33, IL33R, IL4R, IL6R, IL6ST, IL7R, ILK, INMT, INPP1, INSIG1, INSR, INTS6, IPCEF1, IQGAP2, IRAK3, IREB2, IRS2, ISG15, ISG20, ITGA1, ITGA5, ITGA9, ITGAL, ITGB1, ITGB2, ITIH1, ITIH2, ITIH3, ITK, ITM2A, ITM2B, ITPKC, ITPRIP, ITPRIPL2, ITSN1, JAK1, JAM2, JAML, JCHAIN, JUN, JUNB, JUP, KAT6A, KAZN, KBTBD6, KCNA7, KCNK6, KCTD12, KCTD15, KCTD20, KDELR1, KDR, KHSRP, KIAA1217, KIF1C, KLC1, KLF13, KLF15, KLF2, KLF3, KLF4, KLF7, KLF8, KLF9, KLHL3, KLHL5, KLRB1, KLRD1, KLRF1, KLRK1, KNG1, KPNB1, KREMEN1, KRIT1, KRT18, KRT7, KRT8, L1TD1, LAMA5, LAMB2, LAMP1, LAPTM4B, LAPTM5, LARP1, LCK, LCP1, LCP2, LDB2, LDHA, LEAP2, LECT2, LEPROT, LGALS3BP, LGALS4, LGALS8, LGMN, LHFPL2, LIFR, LILRA2, LIMA1, LIMCH1, LIMK2, LIMS2, LITAF, LMO2, LNPEP, LPAR6, LPIN1, LPIN2, LPP, LRATD1, LRATD2, LRCH1, LRCH3, LRG1, LRP5, LRRC32, LRRC57, LRRC58, LRRC8A, LRRFIP1, LRRFIP2, LSG1, LSP1, LST1, LTB, LTBP1, LTBR, LTK, LYRM7, LYVE1, MACC1, MACF1, MAF, MAFB, MAFG, MAN1A2, MAN1C1, MAOA, MAOB, MAP1B, MAP2K1, MAP3K3, MAP3K6, MAP4K2, MAP4K4, MAP4K5, MAP7D3, MAPK1, MAPRE2, MARCHF2, MARCKS, MARCKSL1, MARK3, MARK4, MAST4, MAT1A, MATN2, MAVS, MBNL1, MBNL3, MCAM, MCC, MCF2L, ME2, MED10, MED13L, MEF2C, MEIS1, MEIS2, MEPCE, MERTK, METTL21A, MFAP5, MFNG, MGAT1, MGLL, MGST1, MGST2, MICAL2, MID1, MIDEAS, MIDN, MIGA1, MKNK2, MLXIP, MLXIPL, MMRN1, MMRN2, MORF4L1, MPC1, MPC2, MPDU1, MPEG1, MPST, MPV17, MRC1, MRO, MRPL17, MS4A4A, MS4A6A, MS4A7, MSMO1, MST1, MT1E, MT1F, MT1G, MT1X, MT2A, MTCL2, MTHFD1, MTHFS, MTMR9, MTO1, MTTP, MUC6, MX1, MXD4, MXRA7, MYBL1, MYCT1, MYH10, MYH9, MYL6, MYO10, MYO15B, MYO1B, MYO1C, MYO1F, MYO6, MYRIP, NACA, NADK2, NAP1L1, NASP, NAV1, NAXD, NBL1, NCKAP1, NCKAP1L, NCKIPSD, NCOA3, NCOA4, NCOA7, NCOR2, NECAP2, NEDD9, NFATC2, NFE2L1, NFIA, NFIB, NFKBIA, NHERF1, NHERF2, NIBAN1, NIBAN2, NID1, NIPSNAP1, NISCH, NKG7, NKTR, NLRP1, NLRP12, NNMT, NOL9, NOS3, NOSTRIN, NOTCH1, NOTCH4, NOVA2, NPC2, NPDC1, NPFFR1, NPL, NPM1, NPR1, NPTN, NPY1R, NR2F1, NR2F2, NR4A2, NR5A2, NRN1, NRP1, NRP2, NSA2, NSD3, NSRP1, NT5E, NTN4, NTS, NUAK1, NUCB1, NUDT10, NUDT16, NUPR1, NXF3, NXPE3, OAS1, OAS2, OAS3, OAZ1, ODF2L, OFD1, OIT3, OLAH, OLFM1, ORAI2, ORM1, ORM2, ORMDL3, OSMR, OTUD6A, OXA1L, P3H2, PABPC1, PABPC3, PABPN1, PAG1, PAH, PALD1, PALM, PALM2AKAP2, PAM, PAPSS2, PARP14, PARP4, PARP8, PARVG, PAWR, PBLD, PBXIP1, PCBD1, PCDH11Y, PCDH12, PCDH17, PCGF2, PCGF3, PCK1, PCK2, PCLAF, PDE2A, PDE7A, PDE7B, PDIA3, PDIA5, PDK4, PDLIM1, PDLIM3, PDLIM5, PEA15, PEAK1, PEAR1, PEBP1, PECAM1, PECR, PEDS1, PELI1, PELO, PER1, PERP, PEX26, PFDN5, PFKFB3, PFN1, PGM2L1, PGM5, PGRMC1, PHACTR2, PHACTR4, PHC2, PHF10, PHF14, PHF20, PHGDH, PHLDA1, PHLDB2, PHYH, PIEZO1, PIEZO2, PIK3AP1, PIK3C2A, PIK3IP1, PIK3R1, PIK3R3, PIM3, PIP4K2A, PIP5K1C, PIPOX, PKP4, PLA2G2A, PLAAT3, PLAAT4, PLAC8, PLCB1, PLEK, PLEKHG1, PLEKHO2, PLG, PLK2, PLOD1, PLP2, PLPP1, PLPP3, PLSCR1, PLSCR4, PLTP, PLXDC2, PLXND1, PML, PNPLA2, PNPT1, PNRC1, POLK, POLR2J3, POMP, PON1, PON3, POR, POU2F2, PPARGC1A, PPDPF, PPFIBP1, PPIF, PPM1F, PPP1R10, PPP1R12C, PPP1R1A, PPP2CB, PPP2R5C, PRAG1, PRCP, PRDM1, PRDX3, PRDX6, PREX2, PRF1, PRG4, PRICKLE2, PRKAR1A, PRKAR2A, PRKCA, PRKCB, PRKD3, PRKX, PROC, PROS1, PROX1, PROZ, PRSS23, PRXL2A, PSAP, PSAT1, PSEN2, PSMD1, PTGDS, PTGER4, PTGIS, PTGR1, PTK2, PTK2B, PTK6, PTMA, PTMS, PTP4A1, PTP4A2, PTPN12, PTPN14, PTPRB, PTPRC, PTPRCAP, PTPRG, PTPRM, PTTG1IP, PVALB, PXDN, PXN, PYHIN1, QKI, QPRT, QSOX1, QTMAN, RAB11A, RAB11FIP3, RAB13, RAB20, RAB21, RAB27A, RAB5C, RAC1, RAC2, RACK1, RALGAPA2, RAMP2, RAMP3, RAP1B, RAPGEF3, RAPGEF5, RARRES2, RASAL2, RASIP1, RASSF5, RBBP6, RBM17, RBM3, RBM5, RBMS1, RBMS2, RBMS3, RBP1, RBP4, RCL1, RCN1, RDX, REEP1, REEP3, REEP6, REL, RELN, RERE, RESF1, RETREG1, RFLNB, RGCC, RGL1, RGL2, RGL3, RGN, RGS1, RGS2, RGS7BP, RHBDD2, RHOA, RHOB, RHOBTB3, RHOC, RHOH, RHOJ, RIDA, RIN2, RIPOR1, RIPOR3, RNASE1, RNASET2, RND3, RNF115, RNF125, RNF14, RNF170, RNF19A, RNF4, RNF41, ROBO4, ROCK2, RORA, RPGR, RPH3AL, RPL10, RPL10A, RPL11, RPL12, RPL13, RPL13A, RPL14, RPL15, RPL17, RPL18, RPL18A, RPL19, RPL21, RPL22, RPL23, RPL23A, RPL24, RPL26, RPL27, RPL27A, RPL28, RPL29, RPL3, RPL30, RPL31, RPL32, RPL34, RPL35, RPL35A, RPL36A, RPL36AL, RPL37, RPL37A, RPL38, RPL39, RPL4, RPL41, RPL5, RPL6, RPL7, RPL7A, RPL8, RPL9, RPLP0, RPLP1, RPLP2, RPS10, RPS11, RPS12, RPS13, RPS14, RPS15, RPS15A, RPS16, RPS17, RPS18, RPS19, RPS2, RPS20, RPS23, RPS24, RPS25, RPS26, RPS27, RPS27A, RPS27L, RPS28, RPS29, RPS3, RPS3A, RPS4X, RPS5, RPS6, RPS6KA2, RPS7, RPS8, RPS9, RPSA, RRAS, RRBP1, RSAD2, RUBCN, RUFY3, RUNDC1, RUNX1T1, RUNX3, RWDD1, S100A10, S100A13, S100A16, S100A4, S100A6, S1PR1, SAA1, SAA2, SAA4, SAR1A, SARAF, SASH1, SATB1, SAV1, SBNO2, SC5D, SCAMP1, SCARB2, SCARF1, SCD, SCML4, SCN9A, SCP2, SDC1, SDC2, SDC3, SDC4, SDCBP, SDS, SEC14L1, SEC23A, SELENBP1, SELENON, SELENOW, SELPLG, SEMA3F, SEMA4C, SEMA4D, SEMA6A, SEMA6B, SEPTIN9, SERF2, SERHL2, SERINC3, SERPINA1, SERPINA3, SERPINA4, SERPINA5, SERPINA6, SERPINB1, SERPINB6, SERPINC1, SERPIND1, SERPINE1, SERPINF1, SERPINF2, SERPING1, SERPINH1, SESN1, SETD5, SETD7, SETX, SF3B1, SFPQ, SFRP5, SGK1, SGSM1, SH2D1A, SH2D2A, SH2D3C, SH3BGRL3, SH3TC1, SHANK3, SHC2, SHE, SHISA5, SHMT1, SHROOM4, SIK2, SIN3B, SKAP1, SKAP2, SLA, SLAMF6, SLAMF7, SLC10A1, SLC12A2, SLC14A1, SLC14A2, SLC17A4, SLC17A9, SLC22A1, SLC25A36, SLC25A37, SLC25A5, SLC26A4, SLC27A2, SLC27A3, SLC27A5, SLC2A2, SLC2A3, SLC35A1, SLC35E3, SLC35F6, SLC38A1, SLC38A2, SLC38A4, SLC39A1, SLC39A14, SLC40A1, SLC43A2, SLC44A1, SLC44A2, SLC44A4, SLC4A7, SLC60A2, SLC7A2, SLC7A8, SLCO2A1, SLCO2B1, SLCO3A1, SLCO4A1, SMAD6, SMAD7, SMAD9, SMAP2, SMC4, SMCHD1, SMIM14, SMTN, SNAI1, SNED1, SNRK, SNTB2, SNX10, SNX13, SNX2, SNX29, SNX5, SNX6, SNX8, SNX9, SOCS2, SOCS3, SOD1, SOD2, SON, SORBS1, SORBS2, SORBS3, SORD, SORL1, SOX17, SOX18, SOX7, SPAG9, SPARC, SPATS2, SPG7, SPN, SPOCK2, SPOP, SPP1, SPP2, SPRY1, SPRY4, SPTAN1, SPTBN1, SPTLC2, SREK1, SREK1IP1, SRGAP1, SRGAP2B, SRGAP2C, SRGN, SRPX, SRSF11, SRSF3, SSR4, ST3GAL1, ST6GAL1, ST6GALNAC3, STAB1, STAB2, STAG3, STARD13, STARD3, STARD8, STAT1, STAT3, STAT4, STAT6, STK10, STK17A, STK17B, STK4, STOM, STOX2, STRN4, STX16, SUB1, SUGP2, SULT2A1, SUN1, SWAP70, SYAP1, SYCP2, SYDE1, SYK, SYNE1, SYNE2, SYTL3, TACC1, TACSTD2, TAF1C, TAF8, TAGAP, TAGLN2, TAL1, TAMALIN, TAOK2, TAT, TBC1D15, TBC1D4, TBC1D9, TBXA2R, TC2N, TCEA3, TCEAL9, TCF4, TCF7L1, TCF7L2, TCIM, TCN2, TDO2, TDRD10, TEAD2, TECPR1, TEK, TENT5A, TENT5C, TF, TFPI, TFPI2, TFR2, TGFBI, TGFBR2, TGFBR3, TGM2, THBD, THBS1, THOC2, THSD7A, TIAM1, TIE1, TIMP1, TIMP2, TIMP3, TINAGL1, TIPE1, TJP1, TLCD2, TLCD4, TLE1, TLN1, TLNRD1, TLR2, TLR4, TM4SF1, TM4SF18, TM4SF4, TMA7, TMBIM6, TMC8, TMCC3, TMED5, TMED9, TMEM123, TMEM127, TMEM134, TMEM176A, TMEM176B, TMEM204, TMEM233, TMEM255B, TMEM259, TMEM37, TMEM44, TMEM50B, TMOD3, TMSB4X, TMT1A, TMTC4, TMUB2, TNFAIP1, TNFAIP3, TNFAIP8, TNFRSF12A, TNFRSF14, TNFRSF1A, TNFRSF1B, TNFSF10, TNFSF14, TNPO2, TNS1, TNS2, TOB1, TOMM7, TOX2, TP53I11, TP53INP1, TPM4, TPP1, TPST2, TPT1, TRA2B, TRAF6, TRAT1, TRIB1, TRIB2, TRIM35, TRIM56, TRIOBP, TRIP10, TRMT9B, TSC22D1, TSC22D3, TSN, TSPAN14, TSPAN18, TSPAN3, TSPAN4, TSPAN7, TSPAN9, TST, TSTD1, TTC17, TTC28, TTC39C, TTR, TUBA4A, TUBB, TUBB6, TUG1, TULP3, TXK, TXN, TXNIP, TYROBP, UACA, UBA52, UBA7, UBB, UBE2G2, UBN2, UCP2, UGCG, UGGT1, UGP2, UGT2B10, UGT2B15, UGT2B4, UGT2B7, UNKL, UPB1, UPF3A, UPP1, UQCRB, UQCRQ, USHBP1, USP13, UTP23, UVSSA, VAMP5, VANGL1, VASH1, VAT1, VCAN, VCL, VCP, VDAC1, VEGFA, VIM, VNN1, VPS37A, VRK3, VSIG1, VSTM4, VTN, WARS1, WAS, WASHC5, WDFY2, WDFY3, WDR45, WEE1, WIPF1, WIPF2, WSB1, WWC3, WWP1, WWTR1, XBP1, XCL1, XIAP, XKR4, YBX1, YBX3, YES1, YIPF4, YWHAE, YWHAZ, YY1, ZBTB16, ZBTB43, ZBTB7A, ZBTB8A, ZC3H13, ZCCHC24, ZEB1, ZEB2, ZFHX3, ZFP36L2, ZFYVE16, ZHX3, ZMAT3, ZMIZ1, ZMYM5, ZMYND8, ZNF117, ZNF154, ZNF160, ZNF26, ZNF264, ZNF283, ZNF347, ZNF362, ZNF419, ZNF426, ZNF445, ZNF451, ZNF454, ZNF462, ZNF467, ZNF503, ZNF556, ZNF562, ZNF605, ZNF641, ZNF665, ZNF70, ZNF765, ZNF791, ZNF83, ZNF90, ZNFX1, ZSWIM6
Column: EMS83302-supplement-Suppl_Data_Table_1.xls-Cluster_13-GeneSymbol
Caption: (MaVECs), hepatic stellate cells and myofibroblasts, Kupffer cells, and immune cells (Fig. 1b-d and **Supplementary Data Table 1**)

Paper: PMC6687507 (part 6 of 10)
